Paper: PMC13571659
Gene lists read by software from the paper's tables and supplementary files (Rummagene). Names were converted to human gene symbols, whatever the organism studied; row order is not kept.

Column: mmc9.xlsx-Table_S8-Table_S8_Primers_used_for_qPCR_amplification_in_this_study
Genes (6): CHAD, COL2A1, GAPDH, HOXD12, IBSP, SPP1
